Paper: PMC7072521
Gene lists read by software from the paper's tables and supplementary files (Rummagene). Names were converted to human gene symbols, whatever the organism studied; row order is not kept.

Column: cancers-12-00287.nxml--Chemokine_Receptors
Caption: chemokine receptors and their ligand pairings known in humans and mice are listed in **Table 1**  Chemokine receptors with their ligand pairings in humans and mice and various kinds of immune cells expressing chemokine receptors [8,13,14,15]CCR1CCR2CCR3CCR4CCR5CCR6CCR7CCR8CCR9CCR10CXCR1CXCR2CXCR3CXCR4CXCR5CXCR6?CX3CR1XCR1
Genes (18): CCR10 CCR8 CXCR4 CCR4 CCR5 CXCR6 CCR3 CCR9 CXCR2 CCR6 CCR7 CXCR1 CXCR3 CXCR5 CX3CR1 CCR2 CCR1 XCR1

Column: cancers-12-00287.nxml--Chemokines_Receptors
Genes (13): CCR7 CCL5 CXCR4 CCL20 CCL14 CXCL12 HYCC1 CCL2 XCL1 CXCL8 CX3CL1 CXCL1 CXCL10
